Gene lists read by software from the paper's tables and supplementary files (Rummagene). Names were converted to human gene symbols, whatever the organism studied; row order is not kept.

Genes (7): WHR1, C6orf47, CLIC1, GPANK1, BAG6, MSH5, PRB3
Column: mbio.02207-25-s0008.xlsx-gRNAs-name

Paper: PMC12607627
